Gene lists read by software from the paper's tables and supplementary files (Rummagene). Names were converted to human gene symbols, whatever the organism studied; row order is not kept.

Genes (31): ALKBH1, ALKBH5, ALYREF, CBLL1, DNMT3B, FMR1, FTO, HNRNPA2B1, HNRNPC, LRPPRC, METTL14, METTL3, NOP2, NSUN2, NSUN3, NSUN4, NSUN6, NSUN7, RBM15B, TET2, TRDMT1, TRMT6, TRMT61A, TRMT61B, VIRMA, YTHDC1, YTHDC2, YTHDF1, YTHDF2, YTHDF3, ZC3H13
Column: 12672_2026_5515_MOESM2_ESM.pdf-9-spe_ar_m_an_ρ_-0_34_16

Genes (40): CCL1, CCL11, CCL13, CCL14, CCL15, CCL16, CCL17, CCL18, CCL19, CCL2, CCL20, CCL21, CCL22, CCL23, CCL24, CCL25, CCL26, CCL27, CCL28, CCL3, CCL4, CCL5, CCL7, CCL8, CXCL1, CXCL10, CXCL11, CXCL12, CXCL13, CXCL14, CXCL16, CXCL17, CXCL2, CXCL3, CXCL5, CXCL6, CXCL8, CXCL9, XCL1, XCL2
Column: 12672_2026_5515_MOESM2_ESM.pdf-23-CX3CL1

Genes (35): BTNL2, CCR10, CCR2, CCR3, CCR4, CCR5, CCR6, CCR7, CCR8, CCR9, CD276, CX3CR1, CXCR1, CXCR2, CXCR3, CXCR4, CXCR5, CXCR6, HHLA2, ICOSLG, IL6, IL6R, MICB, NT5E, PVR, RAET1E, STING1, TNFRSF13C, TNFRSF18, TNFRSF25, TNFSF15, TNFSF18, TNFSF9, ULBP1, XCR1
Column: 12672_2026_5515_MOESM2_ESM.pdf-23-CCR1

Genes (20): B2M, HLA-A, HLA-B, HLA-C, HLA-DMA, HLA-DOA, HLA-DOB, HLA-DPA1, HLA-DPB1, HLA-DQA1, HLA-DQA2, HLA-DQB1, HLA-DRA, HLA-DRB1, HLA-E, HLA-F, HLA-G, TAP1, TAP2, TAPBP
Column: 12672_2026_5515_MOESM2_ESM.pdf-24-HLA-DMB

Genes (20): CD27, CD28, CD40, CD40LG, CD70, CD80, CXCL12, CXCR4, ENTPD1, ICOS, IL2RA, KLRC1, TMIGD2, TNFRSF13B, TNFRSF17, TNFRSF4, TNFRSF8, TNFRSF9, TNFSF14, TNFSF4
Column: 12672_2026_5515_MOESM2_ESM.pdf-24-LTA

Genes (21): ADORA2A, CD160, CD244, CD274, CD96, CTLA4, HAVCR2, IDO1, IL10, IL10RB, KDR, KIR2DL1, LAG3, LGALS9, NECTIN2, PDCD1, PDCD1LG2, TGFB1, TGFBR1, TIGIT, VTCN1
Column: 12672_2026_5515_MOESM2_ESM.pdf-25-CSF1R

Paper: PMC13554021
